Paper: PMC8222536
Gene lists read by software from the paper's tables and supplementary files (Rummagene). Names were converted to human gene symbols, whatever the organism studied; row order is not kept.

Column: fmed-08-658842.nxml--Gene
Caption: Darier's disease (30–32), Cole disease (33), and nevoid basal cell carcinoma (Gorlin) syndrome (34–36) (**Table 2**)  Differential diagnoses for genetic causes of acral keratosis, palmoplantar pits, oral papules, mucocutaneous nerve sheath tumors, and penile macular pigmentationPTENAAGABATP2A2ENPP1PTCH1, PTCH2, SUFUTSC1, TSC2FLCNKRT13RETNF1PRKAR1APTPN11STK11
Genes (11): NF1, RET, FLCN, AAGAB, ENPP1, PTEN, KRT13, PRKAR1A, STK11, PTPN11, ATP2A2
